Paper: PMC3606439
Gene lists read by software from the paper's tables and supplementary files (Rummagene). Names were converted to human gene symbols, whatever the organism studied; row order is not kept.

Column: 1741-7015-11-28.nxml--Gene
Caption: conditions, to show adaptive plasticity, a mechanism known as neuronal plasticity [4] (see Table **3**)  Studies examining alterations in the expression of genes involved in neuroplasticityBDNFVGFBDNFVGFBDNFNGFNT-3NT-4GDNFARTNNRTNPSPNp11VEGFCD34CD133VEGFR2PCNT2EMP1NCAM-140L1VCAM-1ICAM-1E-cadherinRESTCRH5-HT1AAdcy5CaMKIIaEporIGF1RTnfsf10Tnfsf11Tnfsf12-12
Genes (6): VGF, VEGFA, PCNT, EXOSC6, EMP1, BDNF
